Paper: PMC5012007 (part 1 of 2)
Source: Rummagene, which extracts columns of genes from supplementary tables. Genes are given as human symbols even where the study used another organism, and not in the table's order.

Column: celldisc201628-s23.xls-Sheet1-Titz_et_al_Supplementary_Table_S3B
Caption: Click here for additional data file
Genes (143): ACTB, ACTC1, ACTN4, ADAMTS4, ADAMTSL1, AHNAK, ANXA1, ANXA2, ANXA4, ANXA5, ATP1A1, ATP5F1B, BASP1, BLOC1S5, C1QBP, CALD1, CALM1, CALR, CAVIN1, CCDC80, CCN1, CCN2, CD44, CEMIP, CFL1, CLEC3B, CNN1, COL11A1, COL1A1, CORO1C, CSPG4, CTHRC1, DLD, ECHS1, EEF1A1, EIF5A, EMILIN1, ENO1, FBN1, FLNA, FLNC, FN1, GANAB, GAPDH, GDF15, GNB2, GSN, GTF2I, H2BC12, H4C1, HAPLN1, HBA1, HNRNPK, HSD17B10, HSP90AA1, HSP90B1, HSPA5, HSPA8, HSPA9, HSPD1, HSPG2, HTRA1, IGF2, IGFBP3, IGFBP5, ITGA3, ITGAV, ITGB1, ITIH5, KPNB1, KRT1, KRT10, KRT2, KRT9, LDHA, LIMA1, LMNA, LMNB1, MAP1B, MATN2, MCAM, MDH2, MGP, MSN, MYH10, MYH9, MYL12A, MYL12B, MYL6, MYL9, NES, NME2, NPM1, NT5E, P4HB, PDIA3, PDIA4, PDIA6, PFN1, PKM, PLAT, PLOD2, PPIA, PPIB, PRKCSH, PSAP, RAB7A, RPLP2, RPS27L, RPS3, RRAS, SEMA3A, SEMA3B, SERPINE1, SERPINE2, SLC1A5, SLC3A2, SLC7A5, SRPX, TAGLN, TFRC, TGFBI, THBS1, THY1, TIMP3, TNC, TPI1, TPM2, TPM4, TRAP1, TUBA1B, TUBB, TUFM, VCAN, VCP, VGF, VIM, VTN, WNT5A, XRCC5, YWHAE, YWHAG, YWHAZ

Column: celldisc201628-s28.xls-Sheet1-Titz_et_al_Supplementary_Table_S7
Caption: changes in the two fully resistant and two persistent cell line pairs (Figure 5a, **Supplementary Table S7**)  Click here for additional data file
Genes (1021): AAK1, ABCF1, ABI2, ABI3, ABLIM1, ABLIM3, ACACA, ACIN1, ACLY, ACSS2, ACTL6B, ACTN1, ACTN4, ADAM17, ADD3, ADGRB2, ADGRG3, ADGRV1, ADNP, AFAP1, AFAP1L2, AFDN, AHCTF1, AHNAK, AKAP1, AKAP11, AKAP12, AKAP6, AKT1S1, AKT2, ALOX5, AMN1, AMOTL1, ANAPC1, ANK2, ANKHD1, ANKRA2, ANKS1A, ANLN, ANO3, ANTXR1, ANXA2, AP2B1, AP2M1, AP3D1, APBB2, APOM, ARFGEF2, ARHGAP11A, ARHGAP12, ARHGAP17, ARHGAP31, ARHGAP32, ARHGAP35, ARHGAP5, ARHGEF1, ARHGEF10, ARHGEF11, ARHGEF17, ARHGEF2, ARHGEF26, ARHGEF7, ARID1A, ARL6IP4, ARMCX3, ARVCF, ASXL3, ATG4B, ATP2A2, ATP2B1, ATP2B2, ATP2B4, ATXN2L, BACC1, BAD, BAG3, BAG6, BAZ1B, BAZ2A, BCL2L13, BCL7C, BCLAF1, BCO1, BICD2, BIN1, BMS1, BOD1L1, BOP1, BRAF, BRD1, BRD2, BTF3, BUD13, BYSL, C11orf96, C17orf67, C1orf198, C1orf21, C5orf22, CACNA2D4, CACNB3, CADM4, CALCOCO1, CALD1, CALU, CANX, CARHSP1, CARMIL1, CAST, CAV2, CAVIN1, CAVIN3, CBX4, CCAR2, CCDC25, CCDC43, CCDC6, CCDC86, CCDC88A, CCDC9B, CCM2, CCNH, CCNL1, CCNY, CCNYL1, CD2AP, CD44, CDC42EP1, CDC42EP3, CDC42EP4, CDC73, CDHR1, CDK11B, CDK12, CDK18, CDK3, CDYL, CEACAM20, CEBPZ, CEP170, CEP55, CFAP47, CHAF1B, CHAMP1, CHAT, CHCHD3, CHD3, CHD4, CHD8, CHIA, CHMP2B, CHMP3, CHMP7, CIC, CIT, CLASP1, CLASP2, CLCN7, CLN3, CLNS1A, CLTCL1, CNN3, CNOT12, COBLL1, COIL, COL17A1, COL5A2, COL6A3, COMMD3, COPA, COPB2, CPLANE1, CRIP2, CRK, CROT, CRTC1, CRTC3, CSRP1, CTBP2, CTNNA1, CTNNA2, CTNNB1, CTNND1, CTPS1, CTR9, CTTN, CTU2, CUL4B, CUL9, CWC15, CYBC1, CYBRD1, DAAM2, DAB2, DACT3, DAXX, DBN1, DCP1A, DDX21, DDX24, DDX39B, DDX41, DDX42, DDX46, DDX55, DEFB124, DEK, DENR, DHX16, DHX29, DHX9, DIDO1, DISC1, DKC1, DLC1, DLG1, DLK2, DMTN, DNAJA1, DNAJB11, DNAJC2, DNAJC5, DNM1L, DNM2, DNMT1, DOCK5, DOCK7, DOCK9, DOK1, DPF2, DPYSL2, DPYSL3, DSP, DST, DTD1, DYNC1LI1, DYNC1LI2, EBAG9, EDC4, EEF1B2, EEF1D, EFHD2, EFS, EFTUD2, EHBP1, EHD2, EIF2S2, EIF3B, EIF3C, EIF3D, EIF3G, EIF4B, EIF4EBP1, EIF4EBP2, EIF4ENIF1, EIF4G1, EIF4G2, EIF4G3, EIF5B, ELAVL1, ELF2, ELN, EML4, ENSA, EPB41L1, EPB41L2, EPB41L3, EPN1, EPN3, EPRS1, EPS15L1, ERBB2, ERCC5, ERICH1, ESF1, ESYT1, ESYT2, ETV3, ETV6, EVA1B, EXOSC9, EYA1, EYA4, F7, FAM13A, FAM174C, FAM186A, FAM194C, FAM76B, FANCI, FARP1, FARP2, FASN, FAT4, FBH1, FBXO4, FERMT2, FGD3, FIP1L1, FKBP15, FKBP9, FLII, FLNA, FLNB, FLNC, FMN2, FN1, FNDC3B, FOSL2, FOXD3, FOXI3, FOXK1, FOXK2, FRMD4A, FRMD6, FRYL, FSIP2, FUNDC1, FXR2, G3BP1, G3BP2, GAB2, GAPVD1, GATAD2A, GBF1, GCC2, GCN1, GFPT1, GGNBP2, GIGYF2, GIT1, GLB1, GMPS, GNPTAB, GOLGA4, GPATCH8, GPN1, GPR12, GPR143, GPR156, GRIA2, GSK3A, GSK3B, GTF2F1, GTF3C2, GTPBP1, GUCY1B1, HABP4, HACD3, HAUS7, HDAC1, HDAC2, HDGF, HDLBP, HERC1, HIRIP3, HMCN1, HMG20A, HMGA1, HMGA2, HNRNPA2B1, HNRNPA3, HNRNPC, HNRNPH2, HNRNPK, HNRNPUL1, HNRNPUL2, HPS5, HSF1, HSP90AA1, HSP90AB1, HSP90B1, HSPB1, HTATSF1, HUWE1, IARS1, ICAM1, IFI16, IGF1R, IGF2BP2, IGF2R, IL1RAP, ILF3, IMPDH2, INF2, INPP5F, INSR, IQSEC1, IRF2BP2, IRF2BPL, IRS2, ITGA5, ITPKB, ITPR1, ITPR3, ITPRID2, ITSN1, IVNS1ABP, IWS1, JAZF1, JCAD, JHY, JPT1, JUN, JUND, KANK1, KCNA3, KCTD12, KDM3B, KDM5A, KHDRBS1, KHSRP, KIAA0586, KIAA0930, KIAA1143, KIF11, KIF1B, KIF4A, KLC2, KLF10, KPNA2, KPNA3, KRI1, KRIT1, KTN1, LAMA4, LAMB3, LAMP2, LAMTOR1, LARP1, LARP4, LARP4B, LASP1, LATS1, LDHA, LEMD3, LENG9, LEO1, LIG1, LIG3, LIMA1, LIMCH1, LIMD1, LIN52, LMNA, LMNB1, LMO7, LRATD2, LRP1B, LRRFIP1, LRRFIP2, LRWD1, LSM12, LSM14A, LTV1, LUC7L2, LY6G6D, LY9, LYST, MAP1A, MAP1B, MAP1S, MAP2, MAP4, MAP4K1, MAP4K5, MAP7D1, MAPK1, MARCKS, MARCKSL1, MARF1, MARK2, MARK3, MCF2L2, MCM2, MCM3, MCRIP1, MCRS1, MDC1, MDM2, MDM4, MECP2, MED1, MED12, MEF2C, MEF2D, MEPCE, METTL13, MFAP1, MGAM, MICAL1, MICALL1, MIS18BP1, MITF, MKI67, MKRN2, MLANA, MLF2, MLIP, MLPH, MORC2, MPDZ, MPHOSPH8, MPRIP, MPZL1, MRE11, MREG, MSANTD3, MSN, MTA1, MTCL1, MTFR1L, MTMR6, MTOR, MTUS2, MUC16, MUC6, MVB12A, MYBBP1A, MYEF2, MYH10, MYH14, MYH9, MYL9, MYO18A, MYO5A, MYO7B, MYO9B, MYOF, NACA, NAGK, NAP1L4, NAPRT, NAV1, NBAS, NCAPD3, NCAPG, NCBP1, NCOR1, NCOR2, NDE1, NDRG1, NDRG2, NDUFAB1, NEDD4L, NELFB, NELFE, NES, NEXMIF, NEXN, NF1, NFATC1, NFATC2, NFIC, NFX1, NGDN, NGFR, NHERF1, NHSL1, NIBAN1, NIBAN2, NIPBL, NKAP, NMD3, NOC2L, NOLC1, NOP2, NOP56, NOP58, NOTCH2, NPM1, NRBP1, NSD2, NSFL1C, NUCKS1, NUCLEOLIN, NUFIP2, NUMA1, NUP188, NUP214, NUP88, NUP98, OBSCN, OCA2, OFD1, OLFM2, OPTN, OR2T2, OSBP, OSBPL11, OSBPL3, OSMR, OSTF1, OXR1, OXSR1, PABIR1, PABIR2, PACS1, PACSIN2, PACSIN3, PADI2, PAGR1, PAICS, PAK1IP1, PAK2, PAK4, PALLD, PALM2AKAP2, PANX3, PARP14, PBRM1, PCBP1, PCBP2, PCDH1, PCDHB11, PCDHGB3, PCM1, PCNP, PCYOX1L, PCYT1A, PCYT1B, PDAP1, PDCD5, PDCL, PDE11A, PDHA1, PDIA6, PDLIM4, PDLIM5, PDPK1, PDS5A, PDS5B, PDXDC1, PFKP, PGK1, PGM1, PGRMC1, PHACTR4, PHC3, PHF12, PHF3, PHF8, PHIP, PHLDB1, PHLDB2, PHRF1, PI4K2A, PI4KA, PI4KB, PIKFYVE, PITRM1, PKHD1L1, PKM, PKN1, PKN2, PKN3, PLEC, PLEKHA4, PLEKHN1, PLXNA3, PMEPA1, PML, PNN, PNPLA2, POGZ, POLD3, POLR2A, POLR2M, PPAN, PPFIBP1, PPHLN1, PPIL4, PPM1B, PPP1R10, PPP1R12A, PPP1R2, PPP1R2B, PPP6R3, PRCC, PRICKLE2, PRKAB2, PRKACB, PRKAR1A, PRKAR2A, PRKAR2B, PRKCA, PRKCD, PRKCE, PRKCG, PRKD1, PRKD3, PRKX, PRP4K, PRPF40A, PRRC2A, PRRC2C, PRRX1, PRSS55, PRUNE2, PSEN2, PSMA3, PSMD1, PSMD2, PSME3, PTGES3, PTK2, PTPN12, PTPN13, PTPN14, PURB, PUS1, PWP1, PXN, QSOX2, RAB11FIP1, RAB11FIP5, RAB12, RAB3C, RACGAP1, RAD18, RAD23A, RAI14, RALGAPA2, RALY, RANBP2, RANBP3, RANGAP1, RAP2C, RAPH1, RB1, RBBP6, RBM10, RBM15, RBM15B, RBM17, RBM33, RBM39, RBM5, RBM6, RBMX, RCAN1, RECQL5, REEP4, RELL1, RETREG2, RETREG3, RFC1, RIOK1, RIOK2, RMDN3, RNF113A, RNF20, RPAP1, RPL12, RPL22L1, RPLP2, RPRD1A, RPRD1B, RPRD2, RPS17, RPS3, RRAGD, RRAS2, RRM2, RRP12, RRP1B, RSF1, RSL1D1, RTEL1, RTN4, SAAL1, SACS, SAFB2, SAMD1, SAMHD1, SASH1, SCAF1, SCAF11, SCAF4, SCARF2, SCEL, SCN5A, SCRIB, SCRT2, SDAD1, SEC31A, SEC62, SERBP1, SF1, SF3A1, SF3B1, SF3B2, SH3BP4, SH3KBP1, SHTN1, SIGLEC1, SIN3A, SIPA1L1, SIPA1L2, SKA3, SKIC2, SLC12A4, SLC1A4, SLC20A1, SLC23A2, SLC2A13, SLC35B2, SLC35F6, SLC35G2, SLC35H1, SLC4A1AP, SLC4A7, SLC6A15, SLK, SLTM, SMARCA5, SMARCC2, SMC4, SMN1, SMPD4, SNAP23, SNRNP200, SNTB1, SNTB2, SNW1, SNX1, SOCS5, SON, SORBS3, SORT1, SOWAHC, SOX10, SOX13, SOX5, SP3, SPAG9, SPATA31H1, SPATA7, SPRED1, SPRR2B, SPRY4, SPTAN1, SPTBN1, SQSTM1, SRP72, SRRM1, SRRM2, SRRT, SRSF10, SRSF11, SRSF6, SRSF9, SSB, SSH3, SSR1, SSRP1, STK10, STK39, STMN1, STRAP, STRIP1, STRN3, STRN4, STUB1, STX7, SUN2, SUPT5H, SURF6, SVIL, SYAP1, SYNC, SYNM, SYNPO, SYNPO2, SYTL1, SZRD1, TACC1, TACC2, TAF12, TANC2, TARS2, TBC1D2, TBC1D2B, TBC1D4, TBCB, TBX2, TCEAL3, TCOF1, TDRD5, TERF2, TERF2IP, TEX29, TFAP4, TFE3, TFIP11, TFPT, TGFB1I1, TGFBR2, TGM3, TGOLN2, THRAP3, TIAM2, TIMELESS, TJAP1, TJP1, TJP2, TK1, TLE1, TLE3, TLE4, TMCC1, TMCO1, TMEM115, TMEM132A, TMEM192, TMEM230, TMEM245, TMEM40, TMEM87A, TMEM87B, TMF1, TMPO, TMPRSS7, TMTC1, TMX1, TNC, TNFSF10, TNS1, TNS3, TOM1, TOMM70, TOP2A, TOP2B, TOPBP1, TOR1AIP1, TP53BP1, TPD52L2, TPI1, TPMT, TPR, TPX2, TRAF1, TRAFD1, TRAPPC10, TRIM25, TRIM28, TRIM47, TRIO, TRIP12, TRPV2, TRPV3, TSC2, TSC22D4, TSPYL6, TTLL12, TUBA1B, TULP2, UBAP2L, UBE2V1, UBL7, UBXN10, UBXN7, UFD1, UIMC1, UNC80, UNK, USP10, USP15, USP24, USP40, USP7, USP8, UTP18, UTP3, VAMP2, VAMP4, VAMP5, VCAN, VCL, VDAC1, VIM, VIRMA, VPS13C, WAPL, WBP11, WDR3, WDR44, WDR55, WDR59, WDR75, WRAP53, WWC2, XPC, XPO6, YAP1, YBX1, YJU2, YTHDC1, YTHDF2, YWHAQ, ZBTB38, ZBTB7A, ZC3H13, ZC3H18, ZC3HAV1, ZC3HC1, ZDHHC5, ZFYVE19, ZMYND8, ZNF148, ZNF280B, ZNF318, ZNF397, ZNF512B, ZNF609, ZNF768, ZNF800, ZNF93, ZPR1, ZRANB2, ZYX

Column: celldisc201628-s21.xls-Sheet1-Titz_et_al_Supplementary_Table_S2D
Caption: Click here for additional data file
Genes (12): CDK1, CDK2, CDK4, CDK5, CDK6, CIT, DAPK1, DAPK3, ILK, MAPK1, MYLK, PRKCA

Column: celldisc201628-s20.xls-Sheet1-Titz_et_al_Supplementary_Table_S2C
Caption: Click here for additional data file
Genes (699): AAK1, ABCF1, ABI2, ABLIM3, ACACA, ACIN1, ACLY, ACSS2, ACTN1, ADAM17, ADD3, ADNP, AFAP1, AHCTF1, AHNAK, AKAP1, AKAP11, AKAP12, AKAP6, AKT1S1, AKT2, ALKBH5, AMN1, AMOTL1, ANAPC1, ANK2, ANKS1A, ANTXR1, ANXA2, AP2M1, APBB2, APBB3, ARFGEF2, ARHGAP17, ARHGAP31, ARHGAP32, ARHGAP35, ARHGAP5, ARHGEF1, ARHGEF11, ARHGEF17, ARHGEF2, ARHGEF7, ARID1A, ARL6IP4, ARMCX3, ATG4B, ATP2A2, ATP2B1, ATP2B2, ATP2B4, ATXN2L, ATXN7, BAD, BAG3, BAG6, BAZ1B, BCL2L13, BCLAF1, BICD2, BIN1, BOD1L1, BOP1, BRD2, BRD8, BTF3, BUD13, BYSL, C11orf96, C1orf21, CALD1, CANX, CARHSP1, CARMIL1, CAST, CCAR2, CCDC25, CCDC6, CCDC86, CCDC88A, CCDC9B, CCM2, CCNH, CCNYL1, CD2AP, CD44, CDC42EP1, CDC42EP3, CDC42EP4, CDK11B, CDK18, CDK2, CEP170, CEP55, CHAMP1, CHAT, CHD3, CHD4, CHIA, CHMP2B, CHMP3, CHMP7, CIT, CLASP1, CLASP2, CLIP1, CLN3, CLNS1A, CNN3, CNOT12, COBLL1, COIL, COL6A3, COPA, COPB2, CPLANE1, CRK, CRTC3, CSRP1, CTNNA1, CTNNA2, CTNNB1, CTNND1, CTPS1, CTR9, CTTN, CTU2, DAAM2, DAB2, DAXX, DBN1, DCLK1, DDX21, DDX46, DDX55, DEFB124, DEK, DHX16, DHX29, DIDO1, DKC1, DLC1, DLG1, DNAJC2, DNAJC5, DNM1L, DNMT1, DOCK5, DOCK7, DOK1, DPF2, DPYSL2, DPYSL3, DSP, DST, DTD1, DYNC1I2, DYNC1LI1, DYRK1A, EBAG9, EFHD2, EFS, EHBP1, EHD2, EIF2S2, EIF3B, EIF3CL, EIF3G, EIF4B, EIF4EBP1, EIF4EBP2, EIF4ENIF1, EIF4G1, EIF4G2, EIF4G3, EIF5B, ELAVL1, EML4, ENSA, EPB41L1, EPRS1, EPS15L1, ERCC5, ERICH1, ESYT2, ETV3, ETV6, EVA1B, EXOSC9, EYA1, EYA4, FAM13A, FAM76B, FANCI, FARP1, FASN, FAT4, FBXO4, FERMT2, FIP1L1, FKBP15, FLII, FLNA, FLNB, FLNC, FMN2, FOSL2, FOXD3, FOXK1, FOXK2, FRMD4A, FRMD6, FRYL, FSIP2, FXR2, G3BP1, G3BP2, GAB2, GATAD2A, GBF1, GCC2, GFPT1, GIGYF2, GIT1, GOLGA4, GPN1, GPR156, GRK6, GSK3B, GTF2F1, HACD3, HAUS7, HDGF, HDLBP, HIRIP3, HMCN1, HMG20A, HMGA1, HNRNPA2B1, HNRNPA3, HNRNPH2, HNRNPK, HNRNPUL2, HPS5, HSF1, HSP90AA1, HSP90AB1, HSPB1, HTATSF1, HUWE1, IARS1, ICAM1, IFI16, IGF1R, IGF2BP2, IGF2R, IL1RAP, IMPDH2, INPP5F, IQSEC1, IRF2BP2, IRF2BPL, IRS2, ITGA5, ITPR3, ITPRID2, ITSN1, IWS1, JCAD, JHY, JPT1, JUN, KANK1, KANSL1, KCTD12, KHDRBS1, KIAA0930, KIF11, KIF13B, KIF1B, KIF23, KIF4A, KLC1, KLC2, KLF10, KPNA2, KPNA3, KTN1, L1CAM, LARP1, LARP4, LASP1, LATS1, LDHA, LEO1, LIG1, LIG3, LIMA1, LIMCH1, LIMD1, LMNA, LMO7, LRRFIP1, LRRFIP2, LSM12, LSM14A, LUC7L2, LYST, MAP1A, MAP1B, MAP1S, MAP2, MAP4, MAP4K5, MAP7D1, MAPK1, MARCKS, MARCKSL1, MARK2, MARK3, MCF2L2, MCM2, MCM3, MCRIP1, MCRS1, MDC1, MECP2, MEF2C, MEPCE, METTL13, MFAP1, MICALL1, MITF, MKI67, MLF2, MLIP, MORC2, MPDZ, MPHOSPH8, MPRIP, MPZL1, MRE11, MSANTD3, MSN, MTA1, MTCL1, MTFR1L, MYBBP1A, MYEF2, MYH10, MYH9, MYL9, MYO5A, MYO9B, NACA, NAGK, NAP1L4, NAPRT, NAV1, NCAPG, NCOR1, NCOR2, NDE1, NDRG1, NDRG2, NDRG3, NEDD4L, NELFB, NELFE, NES, NEXMIF, NEXN, NF1, NFIC, NFX1, NHSL1, NIBAN2, NIPBL, NKAP, NMD3, NOC2L, NOLC1, NOP2, NOP56, NPM1, NRBP1, NSD2, NSFL1C, NUCKS1, NUFIP2, NUMA1, NUP188, NUP214, NUP88, NUP98, OFD1, OPTN, OSBP, OSBPL11, OSBPL3, OSTF1, OXSR1, PABIR2, PAGR1, PAICS, PAK1IP1, PAK2, PAK4, PALLD, PALM2AKAP2, PCBP1, PCBP2, PCDH1, PCM1, PCNP, PCYT1A, PCYT1B, PDAP1, PDCD5, PDCL, PDHA1, PDIA6, PDLIM4, PDLIM5, PDPK1, PDS5A, PDS5B, PFKP, PGK1, PGM1, PGRMC1, PHACTR4, PHC3, PHIP, PHLDB1, PHLDB2, PI4K2A, PI4KA, PI4KB, PIKFYVE, PITRM1, PKM, PKN1, PKN2, PLEC, PLEKHA4, PML, PNN, PNPO, POGZ, POLD3, PPAN, PPFIBP1, PPHLN1, PPP1R10, PPP1R12A, PPP1R12C, PPP1R2, PPP6R3, PRCC, PRKAB2, PRKACB, PRKAR1A, PRKAR2A, PRKCA, PRKCB, PRKCD, PRKD1, PRKD3, PRKX, PRP4K, PRPF40A, PRRC2A, PRRC2C, PRRX1, PRSS55, PSMA3, PSMD2, PSME3, PTGES3, PTK2, PTPN12, PTPN14, PURB, PUS1, PXN, RAB11FIP1, RAB11FIP5, RAB12, RACGAP1, RAD18, RANBP3, RANGAP1, RB1, RBBP6, RBM10, RBM15, RBM15B, RBM17, RBM33, RBM5, RBMX, RCAN1, RETREG2, RFC1, RIOK1, RMDN3, RNF113A, RNF20, RPLP2, RPRD1A, RPRD1B, RPRD2, RPS3, RRAGD, RRAS2, RRM2, RRP12, RSF1, RSL1D1, RTN4, SAAL1, SACS, SAMD1, SASH1, SCAF1, SCAF4, SCARF2, SCRIB, SDAD1, SEC62, SERBP1, SF1, SF3B1, SH3BP4, SH3KBP1, SHTN1, SIN3A, SIPA1L1, SIPA1L2, SKA3, SKIC2, SLC12A4, SLC23A2, SLC35G2, SLC4A1AP, SLC4A7, SLC6A15, SLTM, SMARCA5, SMARCC2, SMC4, SMN1, SNAP23, SNRNP200, SNTB1, SNTB2, SNW1, SOCS5, SON, SORBS2, SORBS3, SOWAHC, SOX10, SOX13, SPAG9, SPRED1, SPRR2B, SPRY4, SPTAN1, SPTBN1, SQSTM1, SRRM1, SRRM2, SRRT, SRSF10, SRSF11, SRSF6, SRSF9, SSB, SSH3, SSRP1, STK10, STK39, STMN1, STRIP1, STRN3, STUB1, SUPT5H, SVIL, SYNC, SYNM, SYNPO, SYNPO2, TACC2, TAF12, TANC2, TARS2, TBC1D2, TBC1D2B, TBC1D4, TBCB, TBX2, TCOF1, TCP11, TERF2, TERF2IP, TFE3, TFIP11, TFPT, TGFB1I1, THRAP3, TIAM1, TIMELESS, TJAP1, TJP1, TJP2, TK1, TLE3, TLE4, TMEM115, TMEM184B, TMEM230, TMEM40, TMEM87A, TMEM87B, TMF1, TMPO, TMX1, TNC, TNS1, TNS3, TOP2A, TOP2B, TOPBP1, TOR1AIP1, TP53BP1, TPD52L2, TPI1, TPMT, TPR, TRAF1, TRAFD1, TRIM25, TRIM28, TRIM47, TRIO, TRIP12, TSC2, TSC22D4, TTLL12, TUBA1B, TUBA4A, UBAP2L, UBE2V1, UBL7, UBR1, UFD1, UIMC1, UNK, USP10, USP15, USP24, USP7, USP8, VAMP4, VAMP5, VCAN, VCL, VDAC1, VIM, VIRMA, WAPL, WASHC2C, WBP11, WNT9B, WRAP53, XPC, YAP1, YBX1, YTHDC1, YTHDF2, ZBTB38, ZC3H13, ZC3H18, ZC3HAV1, ZC3HC1, ZDHHC5, ZFYVE19, ZMYND8, ZNF148, ZNF318, ZNF397, ZNF586, ZNF609, ZNF768, ZNF93, ZRANB2, ZYX

Column: celldisc201628-s20.xls-Sheet1-Unnamed_1
Caption: Click here for additional data file
Genes (125): ABCF1, ABLIM3, ACTN1, AHNAK, AKT1S1, APBB2, ARHGAP17, ARHGEF17, ARHGEF7, ARL6IP4, ATP2A2, ATP2B1, ATP2B4, BAG3, BICD2, BIN1, CALD1, CCM2, CDC42EP1, CDC42EP3, CHMP2B, CHMP7, CNN3, CNOT12, CPLANE1, CRTC3, DAB2, DBN1, DOCK5, DOK1, DPYSL3, DTD1, EHD2, EPB41L1, EVA1B, FAT4, FLNA, FLNB, FLNC, FMN2, FOSL2, FRMD6, FSIP2, GCC2, GFPT1, GPN1, HNRNPA2B1, HSPB1, IQSEC1, IRF2BP2, IRS2, JCAD, JUN, KLC1, KLC2, L1CAM, LASP1, LIMA1, LIMCH1, LMO7, LSM14A, MAP1A, MAP1B, MAP2, MAP4, MCM3, MLIP, MPRIP, MYEF2, MYH9, MYL9, MYO9B, NAGK, NAP1L4, NEDD4L, NELFE, NEXN, NFIC, NFX1, NUFIP2, OSBPL11, OSTF1, PCDH1, PFKP, PGRMC1, PI4KA, PLEC, PML, PPP1R12A, PRKAB2, PRKCA, PRKCB, PSMD2, PTPN14, RAB11FIP5, RAB12, RBM33, RRAGD, RRAS2, RTN4, SH3BP4, SIPA1L1, SOX10, SRRM2, SRSF11, STK39, SYNC, SYNPO, TANC2, TBC1D2, TGFB1I1, TJAP1, TJP2, TMEM40, TMEM87A, TMX1, TNC, TNS1, TP53BP1, TSC2, TUBA1B, VCAN, VCL, XPC, YAP1

Column: celldisc201628-s20.xls-Sheet1-Unnamed_2
Caption: Click here for additional data file
Genes (219): ACSS2, ADAM17, ADNP, AHCTF1, AHNAK, AKAP1, AKAP12, AKAP6, AKT2, ANKS1A, ARFGEF2, ARHGAP31, ARHGAP35, ARHGEF1, ARHGEF11, ARID1A, ATP2B1, ATP2B2, ATXN2L, BAG3, BAZ1B, BCLAF1, BOD1L1, C11orf96, C1orf21, CANX, CARHSP1, CCDC86, CDK11B, CDK2, CEP170, CHAMP1, CHAT, CHD3, CIT, CLASP2, CLNS1A, COPA, CTTN, DAAM2, DNM1L, DNMT1, DPF2, DYNC1I2, DYNC1LI1, EFS, EHBP1, EIF4B, EIF4EBP1, EIF4ENIF1, EIF4G1, EIF5B, ELAVL1, EML4, EPS15L1, ESYT2, ETV3, EYA1, EYA4, FAM76B, FASN, FBXO4, FIP1L1, FLII, FOXK1, FXR2, GAB2, GIGYF2, GIT1, GSK3B, HMG20A, HMGA1, HNRNPUL2, IFI16, IGF2BP2, IL1RAP, INPP5F, IRS2, ITPR3, ITPRID2, KANK1, KCTD12, KIAA0930, KIF11, KIF4A, KLF10, KPNA2, LARP4, LIG1, LIMD1, LMNA, LMO7, LSM12, LUC7L2, MAP2, MAP4, MAPK1, MARCKSL1, MARK2, MCM2, MCM3, MCRIP1, MEF2C, MEPCE, MKI67, MORC2, MTA1, MYBBP1A, MYH10, NAPRT, NCOR1, NCOR2, NDRG1, NDRG2, NEDD4L, NELFE, NES, NHSL1, NIBAN2, NOC2L, NOLC1, NOP2, NSD2, NUFIP2, NUP188, NUP88, NUP98, OSBPL3, PABIR2, PAGR1, PAICS, PAK1IP1, PCBP2, PCM1, PCNP, PDPK1, PDS5A, PDS5B, PHC3, PHIP, PHLDB1, PIKFYVE, PKN2, PLEC, POGZ, POLD3, PPFIBP1, PPHLN1, PPP1R10, PPP1R2, PRKCD, PRKD3, PSME3, PTK2, PTPN12, PXN, RAD18, RB1, RBM15B, RBMX, RPLP2, RPS3, RRM2, SACS, SAMD1, SASH1, SCARF2, SCRIB, SERBP1, SF3B1, SH3KBP1, SHTN1, SIPA1L2, SKA3, SLC23A2, SLC35G2, SLC4A7, SLC6A15, SMC4, SMN1, SNAP23, SNTB2, SORBS2, SOX13, SPRED1, SPRR2B, SPRY4, SRRM1, SRRM2, SRSF9, SSRP1, STK10, STMN1, SVIL, SYNM, SYNPO, TACC2, TANC2, TBC1D4, TBX2, TGFB1I1, TLE3, TMPO, TOP2A, TOPBP1, TPI1, TPR, TRAF1, TRIM47, TSC22D4, UBAP2L, UFD1, VIM, VIRMA, WASHC2C, WRAP53, ZBTB38, ZC3H13, ZYX

Column: celldisc201628-s17.xls-Sheet1-Unnamed_1
Caption: focused on phospho-tyrosine signaling using a pan-specific anti-phospho-tyrosine enrichment procedure (Supplementary Figure S1 and **Supplementary Table S1**)  Click here for additional data file
Genes (22): ADHFE1, AFAP1L2, ARHGAP35, CAV1, CDK18, CDK2, DYRK1A, EPHA2, EPHA5, GSK3B, MAPK1, MAPK14, MAPK3, NEDD9, PEAK1, PRP4K, PTK2, PTPRA, PXN, STAT3, TRIM36, TYK2

Column: celldisc201628-s25.xls-Sheet1-Titz_et_al_Supplementary_Table_S5
Caption: and the chronically drug-exposed, proliferative resistant cells (Figure 4b, Supplementary Figures S6 and S7, **Supplementary Table S5**)  Click here for additional data file
Genes (653): ABCA2, ABCC1, ABCC12, ABR, ACAT1, ACLY, ACO2, ACSBG2, ACSL3, ACSL4, ACTA1, ACTB, ACTBL2, ACTG1, ACTG2, ACTN1, ACTN3, ACTN4, ACTR2, ACTR3, ACVR1C, ADAMTS10, ADAMTS5, ADH5, ADSS2, AGTR1, AHCY, AHNAK, ALB, ALCAM, ALDH1A3, ALDOA, ALDOC, AMER3, ANKMY1, ANP32A, ANP32B, ANP32E, ANXA1, ANXA2, ANXA5, ANXA6, AP3M2, APC, APC2, APEX1, APOA1, APOB, ARHGDIA, ARPC3, ASAH1, ASAP2, ASPH, ATIC, ATP1A1, ATP1A2, ATP1A3, ATP5F1A, ATP5F1B, ATP5F1D, ATP5PD, ATP6V1A, B3GALT2, BANF1, BAX, BHLHE22, BLVRB, BSN, C1D, C1QBP, C3, CABIN1, CACUL1, CALD1, CALM2, CALR, CALU, CAMKK1, CANX, CAP1, CAPN2, CAPZB, CASP12, CAST, CAV1, CAVIN1, CCR9, CCT2, CCT3, CCT4, CCT7, CCT8, CD300A, CD44, CDC37, CDC42, CDK1, CDV3, CFL1, CHTF18, CKAP4, CLIC1, CLIC4, CLMN, CLTC, CLTCL1, CNN1, CNN2, CNN3, CNP, CNPY2, COL11A1, COL1A1, COL24A1, COMT, COPG1, CORO1C, COTL1, CREB3L2, CRMP1, CRYAB, CS, CSE1L, CSPG4, CSRP1, CSRP2, CTNNB1, CTSA, CTSB, CTSD, CTSZ, CTTN, CUTA, CYB561D1, CYB5R3, CYCS, CYP20A1, DBI, DBN1, DDX10, DDX39B, DDX5, DHRS1, DLAT, DNAJA1, DNAJA4, DNHD1, DPYSL2, DSE, DSTN, DUT, DYNC1H1, ECHS1, EEA1, EEF1A1, EEF1AKMT1, EEF1B2, EEF1D, EEF1G, EEF2, EHD4, EIF4A1, EIF4A2, EIF4G1, EIF5A, EIF5A2, EIF6, EMILIN1, ENO1, ENO3, ENOX2, EPB41, EPB41L1, EPB41L3, EPS8L3, ERCC6L, ERP29, ETFA, ETHE1, EZR, FAM120B, FAM161B, FASN, FAU, FBH1, FER1L5, FERMT3, FHAD1, FHL1, FHL2, FKBP10, FLNA, FLNB, FLNC, FN1, FREM2, FRZB, FSCB, FSCN1, FUBP1, FUS, G6PD, GAA, GALNT2, GANAB, GAPDH, GDI1, GDI2, GGN, GIGYF1, GNAI2, GNG12, GP1BB, GPATCH2L, GPI, GPNMB, GRK7, GRN, GSN, GSTK1, GSTP1, GTF3C1, GZF1, H1-5, H1-6, H2AJ, H2AZ2, H2BC18, H2BC26, H4C1, HADHA, HELZ, HELZ2, HES2, HEXB, HIBADH, HIVEP3, HMGB1, HMGN5, HNRNPA1, HNRNPA2B1, HNRNPA3, HNRNPAB, HNRNPC, HNRNPD, HNRNPDL, HNRNPH1, HNRNPK, HNRNPM, HNRNPR, HNRNPU, HSD17B11, HSP90AA1, HSP90AB1, HSP90B1, HSPA1A, HSPA4, HSPA5, HSPA8, HSPA9, HSPB1, HSPD1, HSPE1, IGF2, IGF2BP1, IGF2BP2, IGF2R, IGLON5, ILF2, IMMT, IMPDH2, INPP5E, IPO5, IQGAP1, ITGB1, JAG1, JPT1, KHSRP, KIFC3, KLHL2, KLK3, KPNB1, KRABD3, KRT1, KRT10, KRT9, LAMC1, LASP1, LDHA, LDHB, LGALS1, LGALS3, LMNA, LMNB1, LMO7, LMOD2, LRPPRC, LRRC59, LTA4H, MAP1A, MAP2, MAP3K13, MAP3K14, MAP4, MARCKS, MATR3, MCAM, MCM9, MDC1, MDH1, MDH2, MDN1, MED23, MED4, MEFV, MEMO1, MIF, MPZ, MSN, MTAP, MTPN, MTUS2, MVP, MYDGF, MYH10, MYH11, MYH14, MYH9, MYL12B, MYL6, MYL9, MYOM3, NAA25, NACA, NAP1L1, NARS1, NCOA1, NEFM, NES, NGFR, NIBAN1, NME1, NME2, NONO, NOP56, NPC2, NPM1, NQO1, NRAP, NT5E, NUCLEOLIN, NUP155, OSM, OTOF, P4HB, PA2G4, PABPC1, PAICS, PARG, PARK7, PARP1, PCBP1, PCBP2, PCDHA10, PCLO, PCMT1, PDE4DIP, PDIA3, PDIA4, PDIA6, PDLIM1, PDLIM4, PDLIM7, PEA15, PEBP1, PEDS1, PFN1, PGD, PGK1, PGM2L1, PGRMC1, PHACTR4, PHB1, PHB2, PHGDH, PHKA2, PIGG, PKM, PLD3, PLEC, PLIN3, PLOD2, PLOD3, PLS3, PLXDC2, POLK, PON2, PPIA, PPIB, PPIL6, PPP1CA, PPP1R15A, PPP2R1A, PPP5C, PRAMEF14, PRDX1, PRDX2, PRDX3, PRDX4, PRDX5, PRDX6, PREX2, PRKAG1, PRKCSH, PRR20A, PRRC2B, PSAP, PSMA5, PSMB5, PSMC3, PSMC5, PSMD1, PTBP1, PTGES, PTGES3, PTPRK, PYGB, PYGL, PYGM, QDPR, RAB15, RAB1A, RAB1B, RAB2A, RAB33B, RAB35, RAB37, RAB6A, RAB7A, RAC1, RACK1, RAN, RANBP1, RBBP7, RBMX, RBMXL3, RCN1, RCSD1, RDX, REPS1, RERE, REST, RILP, RNF10, RNF114, RNH1, RPL10, RPL11, RPL12, RPL13, RPL18, RPL18A, RPL19, RPL22, RPL23, RPL23A, RPL24, RPL27, RPL27A, RPL30, RPL36, RPL4, RPL5, RPL6, RPL7, RPL7A, RPL8, RPLP0, RPLP1, RPLP2, RPN1, RPN2, RPS12, RPS14, RPS16, RPS19, RPS2, RPS20, RPS24, RPS25, RPS27L, RPS28, RPS3, RPS4X, RPS5, RPS6, RPS7, RPS8, RPSA, RRBP1, RTN4, RTP5, S100A1, S100A10, S100A11, S100A4, S100B, SCARB2, SCCPDH, SCGB1D2, SEC22B, SENP3, SERBP1, SERPINB6, SERPINH1, SET, SETMAR, SFPQ, SFXN3, SGIP1, SH3BGRL, SH3BGRL3, SKA3, SLC17A5, SLC1A5, SLC22A23, SLC25A31, SLC25A6, SLC3A2, SLCO6A1, SMR3A, SMS, SND1, SNRPD3, SNX17, SOD1, SORL1, SPARC, SPATC1, SPTAN1, SPTBN1, SPX, SQOR, SRP14, SRRM1, SRSF1, SRSF2, SRSF3, SRSF7, SRSF9, SSBP1, ST13, STIP1, STK38L, STMN1, STMN2, SUB1, SUMF1, SUMF2, SYNCRIP, SYNE1, SYNM, SYTL2, TAGLN, TAGLN2, TALDO1, TAX1BP1, TAX1BP3, TBC1D2B, TCF24, TEX14, TFRC, TGM2, THAP9, THBS1, THY1, TIGD5, TIMP3, TK2, TKT, TLN1, TMED9, TMEM109, TMEM80, TMPO, TNC, TNK2, TPD52L2, TPI1, TPM1, TPM2, TPM3, TPM4, TPT1, TRAP1, TRIM28, TRIM4, TSPAN14, TSPYL6, TUBA1A, TUBA1B, TUBA1C, TUBA4A, TUBA4B, TUBA8, TUBB, TUBB1, TUBB2B, TUBB3, TUBB6, TUFM, TXN, TXNRD1, UBA1, UBAP1, UBC, UBE2L3, UBR4, UCHL1, UPK1A, UQCRC1, UQCRC2, UTRN, VAPA, VAPB, VAT1, VCL, VCP, VDAC1, VDAC2, VIM, VKORC1, VMA12, VTN, VWCE, WDR1, WHRN, WIPF2, XRCC5, XRCC6, YBX1, YWHAB, YWHAE, YWHAG, YWHAH, YWHAQ, YWHAZ, ZFYVE26, ZNF410, ZNF541, ZNF648, ZSCAN23, ZYX
